Paper: PMC12374949
Source: Rummagene, which extracts columns of genes from supplementary tables. Genes are given as human symbols even where the study used another organism, and not in the table's order.

Column: jcav16p3415s1.xls-Supplement_table_3_1-Additional_files_1_Colocalization_analysis_results_of_eQTL_for_sun-exposed_skin_and_GWAS_for_PsO
Genes (34): ATF6B ATP6V1G2 C4A C4B C6orf15 CCHCR1 CDSN CYP21A2 EHMT2 FKBPL HLA-A HLA-B HLA-C HLA-DOB HLA-DQA1 HLA-DQA2 HLA-DQB1 HLA-DRB1 HLA-DRB5 ITPR3 MICA MICB NELFE NOTCH4 POU5F1 PRRT1 PSMB9 PSORS1C1 TAP2 TCF19 TYK2 VARS2 WHR1 ZFP57

Column: jcav16p3415s2.xls-Supplementary_Table_4-1-Additional_files_2_Co-localization_analysis_results_of_eQTL_for_not_sun-exposed_skin_and_GWAS_for_PsO
Genes (29): ATF6B ATP6V1G2 C4A C4B C6orf15 CCHCR1 CDSN CYP21A2 HLA-B HLA-C HLA-DOB HLA-DQA1 HLA-DQA2 HLA-DQB1 HLA-DRB1 HLA-DRB5 MICA MICB NOTCH4 POU5F1 PRRT1 PSMB9 PSORS1C1 SKIC2 TAP2 TCF19 TRIM31 VARS2 ZFP57

Column: jcav16p3415s3.xls-显著差异基因-Additional_files_3_Differentially_expressed_genes_between_SKCM_and_normal_samples_by_TCGA
Genes (239): ACAP1 ADAM28 ADAMDEC1 AICDA AKNA ANXA2R AOAH APBB1IP ARHGAP25 ARHGAP9 ARL11 BANK1 BIN2 BIRC3 BLK BTK BTLA C12orf42 C16orf54 C7 CARD11 CCR7 CD180 CD19 CD1C CD1D CD22 CD247 CD27 CD28 CD37 CD38 CD3G CD40LG CD48 CD5 CD52 CD69 CD72 CD79A CD79B CD84 CD86 CD96 CDC42SE2 CEACAM21 CLEC10A CLEC17A CLEC7A CLECL1 CLNK CLU CNR2 CR1 CR2 CRIP3 CRTAM CSF2RB CST2 CST5 CXCR5 CYRIA CYSLTR1 CYTIP DAPP1 DNAJC5B DNASE1L3 DOCK2 DOCK8 EAF2 EBI3 EVI2B EXOC3L4 FAM107B FAM177B FAM216B FCAMR FCER2 FCRL1 FCRL2 FCRL3 FLI1 GAPT GBP5 GCH1 GCSAM GIMAP2 GIMAP4 GIMAP6 GIMAP7 GP1BA GPR15 GPR171 GPR174 GPR18 GPR183 GZMK HCLS1 HLA-DOB HSD11B1 HSH2D HVCN1 ICAM3 IGSF6 IKZF1 IKZF3 IL10RA IL17REL IL21 IL2RA IL2RG IL7R INPP5D IPCEF1 IRAG2 IRF8 ITGAL KBTBD8 KLRB1 LAT2 LCK LILRB1 LILRB2 LILRB4 LTA LTB LY75 LY86 LYN MAP4K1 MARCHF1 MFNG MNDA MS4A1 NAA11 NCF1 NCKAP1L NCR3 NIBAN3 NPHS1 OR52N4 P2RY10 P2RY13 P2RY14 P2RY8 PARP15 PASD1 PAX5 PCED1B PDE7A PIK3AP1 PIK3CG PIM2 PLA2G2D PLA2G7 PLAC8 PLCG2 PLEK PNOC POU2AF1 PRKCB PRSS21 PRSS33 PTK2B PTPN22 PTPN6 PTPN7 PTPRC RAB37 RASAL3 RASGRP2 RBP5 RCSD1 RHOH S1PR4 SAMSN1 SASH3 SCIMP SELL SEPTIN1 SH2D1A SHISA3 SHISAL2A SIGLEC10 SIGLEC14 SIT1 SLA SLAMF1 SLAMF6 SLC2A5 SMAP2 SNAP91 SNX20 SP140 SPIB SPIC SPINK2 SPOCK2 SSTR3 ST8SIA4 STAP1 STAT4 STK17B SUSD3 TAGAP TASL TBC1D10C TCL1A TESPA1 TEX101 TFEC THEMIS TIFA TIGIT TIMD4 TIPE2 TLR10 TLR8 TMC8 TMEM156 TMSB4X TNFAIP8 TNFRSF13B TNFRSF13C TNFRSF17 TNFSF11 TNFSF8 TRAF3IP3 TRAT1 TREML2 TSPAN6 VAV1 VCAM1 VNN2 VPREB3 WDFY4 ZC3H12D ZNF101 ZNF80
